Source: Rummagene, which extracts columns of genes from supplementary tables. Genes are given as human symbols even where the study used another organism, and not in the table's order.

Genes (53): KCNA1, DAPK2, CDK13, NOP14, COG3, MUC6, C6orf132, ZNF506, CDK10, SUMF2, GBP3, RBBP4, HAUS3, MVD, PIGH, SLC19A3, SORBS1, C19orf25, AZIN1, MUC3A, BLCAP, EMC3, PODXL, MUC4, GRIK2, PATJ, SNX21, NSMCE4A, SLC35A3, FLNB, HIF3A, GTPBP6, CEP89, SNX19, AHCTF1, CADPS, NEIL1, ERN2, COPA, TMEM230, TSR1, TTLL3, BORCS8, PPIL3, TMEM63B, ZNF669, GRIA2, TOP6BL, RHOA, CHFR, SLC3A2, COPRS, ZNF587B
Column: 6493963.f3.txt--Gene_name
Caption: List of editing events with recoding impact  Click here for additional data file

Genes (81): NBPF11, IFNGR2, CCDC24, TTLL3, ZSWIM7, UPP1, DEMA1, MAFK, PFDN5, ZNF83, RNF149, GLRX2, PPIE, DDX56, AP1S3, DCUN1D4, RNASEH1, ADAT1, TAF1D, HEXD, KIDINS220, CNN2, ZNF506, PDLIM2, CWF19L1, DMTF1, CCDC32, POLR2J3, GK5, MRPL30, CYP20A1, NMRAL1, NEIL1, ERN2, SMPD4, TBP, GBP3, ZDHHC24, FCGRT, CA4, PTGR1, PDCD6, SLC35A3, NIBAN3, CENATAC, RBM47, RDH13, SMIM7, WDR6, ZNF611, TIMM23B, HSH2D, MUC4, ZNF44, MVD, CCL28, COL14A1, TMEM44, SPG7, CDK10, RABGEF1, XKR6, FAM120AOS, PROSER3, PIP5K1B, TEX22, UGDH, PRSS23, SNX1, GPALPP1, PHC3, SEC62, COPS5, H4C8, ZNG1E, EAF2, DAPK2, NSD2, PRR11, ZNF517, ZNF808
Column: 6493963.f4.txt--Gene_name
Caption: Editing events with non-sense-mediated decay impact  Click here for additional data file

Genes (9): TSR1, GTPBP6, AHCTF1, SNX19, COPRS, FLNB, MUC6, MUC3A, MUC4
Column: IJG2020-6493963.nxml--Gene_ID
Caption: detected that affect microRNA target recognition in normal and tumor tissues of gastric cancer (**Table 4**)  List of editing sites that affect microRNA target recognitionGPR157DFFAFAM20BSH3BP2NOP14MED28FAM184BRAD1NUP155CCL28COL4A3BPFBXO9PPIACASTOR3GINS4HOOK3TRUB2GATD1SIK2RAB2BPDP2CNN2ONECUT3ZNF554TNFAIP8L1SMIM7PGPEP1MAVS

Genes (27): SIK2, HOOK3, CERT1, NUP155, MAVS, GATD1, TIPE1, RAD1, MED28, ZNF554, ONECUT3, SMIM7, FAM184B, SH3BP2, TRUB2, DFFA, CCL28, GINS4, NOP14, GPR157, PPIA, CNN2, RAB2B, PGPEP1, PDP2, FBXO9, FAM20B
Column: IJG2020-6493963.nxml--Gene

Paper: PMC7768588
